Paper: PMC5953855
Gene lists read by software from the paper's tables and supplementary files (Rummagene). Names were converted to human gene symbols, whatever the organism studied; row order is not kept.

Column: 97320630014132.nxml--Unnamed_2
Caption: family member 1" had two highest NLS score of 24 and 21.6 shown in **Table 1**  List of NLS sites and the protein they were obtained fromGeneCHD1LADNPATF7IPPBRM117EHMT2PSRKRRKREP15.5SMARCA2NUTM121.615RNGTTNCBP115.3GTF2IRD1CCNE1DEDDDNMT3AEMSYEHMT1DDX18
Genes (16): ADNP, ATF7IP, CCNE1, CHD1L, DDX18, DEDD, DNMT3A, EHMT1, EHMT2, EMSY, GTF2IRD1, NCBP1, NUTM1, PBRM1, RNGTT, SMARCA2
